Paper: PMC11118424 (part 4 of 10)
Source: Rummagene, which extracts columns of genes from supplementary tables. Genes are given as human symbols even where the study used another organism, and not in the table's order.

Column: media-1.xlsx-Down_DAPs-Set-3
Genes (1277): AAK1 ABCB10 ABCC8 ABHD15 ABHD16A ABLIM2 ACO2 ACOT7 ACSL4 ACTL6B ACTN2 ACTR10 ACTR3B ACYP1 ADAM11 ADAM22 ADAM23 ADCY1 ADCY6 ADCY9 ADD2 ADGRA1 ADGRL1 ADO ADORA1 ADSS2 AFG3L2 AFTPH AGK AGPAT1 AJAP1 AKT3 ALDOA ALKBH4 ALS2 AMIGO1 AMN1 AMPH ANK2 ANK3 ANKH ANKMY2 ANKRD24 ANKRD34A ANKS1B AP1G1 AP1M1 AP1S1 AP2A1 AP2A2 AP2B1 AP2M1 AP2S1 AP3B2 AP3D1 AP3M1 AP3M2 AP3S1 AP4B1 APOO ARAF ARC ARF1 ARF5 ARFGEF1 ARFGEF2 ARFIP2 ARHGAP20 ARHGAP26 ARHGAP32 ARHGAP39 ARHGAP44 ARL15 ARMC8 ARMCX3 ARPC5L ARPP19 ASAP1 ASPHD2 ASPNAT ATCAY ATG12 ATG16L1 ATG2A ATG2B ATG5 ATL1 ATP12A ATP13A3 ATP1A1 ATP1A2 ATP1A3 ATP1A4 ATP1B1 ATP2A1 ATP2A2 ATP2A3 ATP2B1 ATP5F1A ATP5F1B ATP5F1C ATP5F1D ATP5IF1 ATP5ME ATP5MF ATP5MG ATP5MJ ATP5PB ATP5PD ATP5PF ATP5PO ATP6AP1 ATP6AP2 ATP6V0A1 ATP6V0D1 ATP6V1A ATP6V1B2 ATP6V1C1 ATP6V1D ATP6V1E1 ATP6V1E2 ATP6V1F ATP6V1G2 ATRN ATXN2L ATXN7L2 AUH AVL9 AZI2 BABAM1 BAG5 BAG6 BAIAP2 BASP1 BCAP29 BCAS3 BDH1 BEGAIN BID BIN2 BIRC2 BNIP3 BNIP3L BOLA3 BRAF BRI3BP BRSK1 BSDC1 BSG BSN BZW2 C11orf68 C17orf100 C1QL3 C2CD2L C2CD4C C6orf136 C9orf72 CA14 CA4 CABP1 CACNA2D3 CACNB3 CACNB4 CACNG2 CACNG3 CACNG8 CADM2 CADM3 CADPS CADPS2 CALCOCO1 CALML3 CAMK1 CAMK1D CAMK1G CAMK4 CAMKK1 CAMKK2 CAMSAP1 CAP2 CARMIL2 CASKIN1 CASKIN2 CBARP CBLN2 CBLN4 CCDC177 CCDC51 CCDC88B CCDC92 CCNY CCNYL1 CCT2 CCT4 CCT6A CCT7 CCT8 CD47 CD99L2 CDC34 CDC37 CDC42BPB CDH10 CDH12 CDH13 CDH18 CDH8 CDH9 CDIP1 CDIPT CDK14 CDK5 CEBPZOS CELF3 CELF6 CEND1 CEP170B CEP41 CERS6 CFL1 CFL2 CHCHD3 CHCHD4 CHCHD6 CHL1 CHML CHMP4B CHMP7 CHP1 CHRM4 CIAPIN1 CILK1 CISD1 CKMT1A CKMT2 CLASP1 CLINT1 CLIP3 CLPTM1 CLPX CLTA CLTB CLTCL1 CLUH CLVS1 CLVS2 CNRIP1 CNTN1 CNTN3 CNTNAP2 CNTNAP5 COA1 COA3 COA6 COA7 COPS2 COPS3 COQ10B COQ6 COQ7 COQ8A COQ9 CORO1A CORO2A CORO2B COX20 COX4I1 COX5A COX5B COX6B1 COX6C COX7A1 COX7A2L COX7B COX7C COX8A COXFA4 CPEB3 CPEB4 CPLX1 CPLX2 CPNE4 CPNE5 CPNE8 CPNE9 CRACDL CRYM CS CSDE1 CSMD1 CSNK1G2 CSNK1G3 CSPG5 CTBP1 CTTN CUL2 CYC1 CYCS CYP46A1 CYRIA CYRIB CYTH2 CYTH3 DAB2IP DAGLA DAP3 DBNDD1 DBT DCLK1 DCTN2 DCTN3 DDI2 DENND1A DENND4B DENR DGKA DGKB DGKD DGKH DGKQ DHRS11 DHX30 DIRAS1 DLAT DLD DLG3 DLG4 DLGAP1 DLGAP2 DLGAP3 DLGAP4 DLST DMPK DMTN DMXL2 DNAJB14 DNAJB4 DNAJC14 DNAJC19 DNAJC30 DNAJC5 DNAJC6 DNM1L DNM3 DOC2A DOC2B DOCK3 DPYSL4 DSTN DUSP3 DYNC1LI1 EARS2 ECM1 EEA1 EFHD2 EFNA5 EFNB2 EFR3B EHD3 EI24 EIF4B EIF4E2 ELAVL3 ELMOD1 ELOB ELOC EML6 ENC1 ENO2 ENPP5 ENTPD6 EPHA3 EPHA4 EPHA5 EPHB6 EPHX4 EPN1 EPN3 ERC2 ERGIC3 ERO1A EVL EXOC6 EXOG EXOSC4 F8A1 FABP3 FAHD1 FAM131B FAM162A FAM162B FAM171A2 FAM194C FAM3C FAM81A FARSA FARSB FAT3 FBLN7 FBXL16 FBXL2 FBXO41 FBXO42 FBXW2 FDX2 FGF12 FH FHIP2A FHIP2B FHL2 FIBP FKBP1B FLRT2 FMN1 FOXRED1 FRMPD4 FRRS1L FSCN1 FSD1 FXYD6 G3BP2 GAB2 GABBR1 GABBR2 GABRA1 GABRA2 GABRA4 GABRB1 GABRG1 GABRG2 GALNT18 GAP43 GAS7 GATB GDAP1 GDAP1L1 GDPD1 GET4 GFM1 GFOD1 GFRA2 GGA1 GGA3 GGT7 GIT1 GJB6 GK GK2 GLCCI1 GLMN GLS GLS2 GLUL GMPS GNA15 GNAI1 GNAO1 GNAZ GNB1 GNG13 GNG3 GNG7 GNL1 GOLGA7B GOT1 GOT2 GPCPD1 GPD1L GPM6A GPR150 GPR158 GPSM1 GRIA1 GRIA2 GRIA3 GRIA4 GRIN2A GRIPAP1 GRK2 GRK3 GRK5 GRM2 GRM3 GSK3A GTPBP10 GUF1 HABP4 HAPLN4 HCCS HCN1 HCN4 HEATR5B HECTD4 HECW1 HECW2 HERC1 HGS HID1 HK1 HK3 HKDC1 HMOX2 HOMER1 HOMER2 HOOK3 HPCA HPCAL1 HPRT1 HRAS HSPA12A HSPA13 HSPA8 HTR2A HTT HYCC2 IARS1 ICA1 ICA1L IDH3A IDH3B IDH3G IGBP1 IGLON5 IGSF21 IGSF8 IGSF9B IL1RAPL1 INPP5A INPP5J IPCEF1 IQSEC3 IRGQ ISCU ITM2A ITPKA ITSN1 ITSN2 JAKMIP3 JCAD JPH3 KALRN KATNA1 KATNAL1 KATNB1 KBTBD3 KCNA1 KCNA2 KCNA6 KCNB1 KCNB2 KCNH1 KCNIP4 KCNJ3 KCNJ4 KCNJ9 KCNQ3 KCNQ5 KCTD16 KGD4 KHDRBS3 KIAA0513 KIAA1191 KIAA1549 KIAA1549L KIF21A KIF3B KIF5A KIF5C KLC2 KLHL22 L1CAM LANCL2 LARP1 LCLAT1 LCMT2 LDHA LETMD1 LGALSL LGI1 LIAS LIMK1 LIN7A LINGO1 LINGO2 LMO7 LMTK1 LMTK2 LMTK3 LONRF2 LPCAT4 LPGAT1 LRATD1 LRFN2 LRFN3 LRFN4 LRFN5 LRPPRC LRRC40 LRRC49 LRRC57 LRRC73 LRRC75A LRRTM2 LRRTM3 LRRTM4 LRTM2 LURAP1 LUZP1 LY6H LYRM4 LYSMD1 LYSMD2 LZTFL1 LZTS1 LZTS3 MADD MAGI2 MAP1B MAP1LC3A MAP1LC3B2 MAP1S MAP2K1 MAP2K4 MAP2K5 MAP2K7 MAP3K10 MAP3K13 MAP4K2 MAP4K3 MAP6 MAPK8IP2 MAPRE2 MAPRE3 MARK2 MARK3 MARS2 MCTP1 MCTS1 MCU MDGA2 MDH2 ME3 MECR MET MFN2 MGLL MGRN1 MGST3 MICOS13 MICU1 MICU3 MIMS1 MPP7 MRPL17 MRPL2 MRPS12 MRPS17 MRPS2 MRPS22 MRPS23 MRPS24 MRPS25 MRPS26 MRPS28 MRPS31 MRPS34 MRPS35 MRPS5 MRPS9 MT-ATP8 MT-CO1 MT-CO2 MT-ND4 MT-ND5 MT-ND6 MT3 MTBP MTCL1 MTCL3 MTMR2 MTMR7 MTO1 MTUS2 MTX1 MTX2 MTX3 MYCBP2 MYO5C NAA25 NAP1L5 NAPA NAPB NAPG NBEA NBL1 NCALD NCAM1 NCAN NCEH1 NCK2 NCKAP1 NCKIPSD NCS1 NDEL1 NDUFA10 NDUFA11 NDUFA12 NDUFA13 NDUFA2 NDUFA3 NDUFA5 NDUFA6 NDUFA7 NDUFA8 NDUFA9 NDUFAB1 NDUFAF3 NDUFAF4 NDUFB10 NDUFB11 NDUFB2 NDUFB3 NDUFB4 NDUFB5 NDUFB6 NDUFB7 NDUFB8 NDUFB9 NDUFC1 NDUFC2 NDUFS1 NDUFS2 NDUFS3 NDUFS4 NDUFS5 NDUFS6 NDUFS7 NDUFS8 NDUFV1 NDUFV2 NECAB1 NECAP1 NECTIN1 NECTIN3 NEDD8-MDP1 NEGR1 NETO1 NEU3 NF1 NFS1 NFU1 NGEF NIPSNAP1 NLGN2 NLK NMT1 NNT NOVA1 NPTN NPTX2 NRAS NRBF2 NRBP1 NRCAM NRN1 NRXN3 NSF NTNG1 NTNG2 NUAK1 NUDCD3 NUDT14 NUDT19 NUMB NUMBL NWD2 NYAP1 OGDHL OGT OLFM1 OLFM2 OLFM3 OMG OPA1 OPCML OPTN OSBPL10 OSBPL8 OTUB1 OXCT1 OXR1 PACSIN1 PAFAH1B1 PAK1 PAK3 PAK5 PAM16 PANK1 PANK4 PCDHA10 PCDHA11 PCDHA3 PCDHA5 PCDHA6 PCDHA7 PCDHAC2 PCMT1 PCSK1 PCYOX1L PDCD6IP PDE4A PDHA1 PDHB PDHX PDK1 PDK2 PDK3 PDP1 PDPK1 PDXP PDZD2 PDZD4 PEX14 PFDN1 PFDN5 PFDN6 PFKP PGAM5 PHACTR1 PHAF1 PHB1 PHB2 PHF24 PHLPP2 PHYHIP PICALM PICK1 PIGBOS1 PIK3C3 PIK3R4 PIN1 PIP4K2B PIP4K2C PIP5K1C PITPNM2 PITPNM3 PJA2 PKIG PLCB1 PLCL2 PLEKHA1 PLXNA1 PLXNA2 PLXNA3 PLXNA4 PLXND1 PMM1 PMPCA PMPCB PNKD POLRMT POMK PPEF1 PPFIA2 PPFIA3 PPFIA4 PPIP5K2 PPM1A PPM1H PPM1J PPP1CA PPP1R12A PPP1R14C PPP1R16B PPP1R21 PPP1R37 PPP1R3F PPP1R7 PPP1R9A PPP1R9B PPP2R1A PPP2R2C PPP2R5B PPP2R5D PPP2R5E PPP3CA PPP3CB PPP3CC PPP5C PREP PRKAA2 PRKCE PRKCH PRKRA PRMT8 PRNP PRR36 PRRT1 PRRT2 PRRT3 PRUNE2 PSD3 PSMG2 PTCD1 PTCD3 PTEN PTGES2 PTGR3 PTK2B PTPMT1 PTPRD PURA PURG PVR R3HDM2 RAB18 RAB2A RAB35 RAB3A RAB3GAP2 RABL6 RAF1 RALA RANBP6 RAP2A RAP2C RAPGEF2 RAPGEF4 RARS1 RASA1 RASA2 RC3H2 RDH13 RDH14 REEP1 RELL2 REPS2 RFTN1 RGS17 RGS6 RGS7 RGS7BP RHOF RIMBP2 RIMS1 RIMS2 RIMS3 RLF RNF141 RNF214 RNMT ROCK2 ROGDI RPH3A RPL21 RPL23 RPL26 RPL36A RPL36AL RPL37A RPS3A RPS8 RTN1 RTN3 RTN4 RTN4IP1 RTN4R RTN4RL1 RTN4RL2 RYR3 SAMD14 SAMM50 SARS2 SATB1 SATB2 SCAI SCAMP5 SCN1A SCN1B SCN2A SCN2B SCN3A SCN3B SCN8A SCO1 SCYL1 SDF2 SDHA SDHB SDHD SEMA4D SEPTIN5 SEPTIN6 SEPTIN9 SERAC1 SERPINF1 SEZ6L SEZ6L2 SFXN1 SGIP1 SGTA SGTB SH2D5 SH3BGRL2 SH3GL1 SH3GL2 SH3GL3 SH3PXD2A SH3RF1 SHANK2 SHC3 SHD SHISA4 SHROOM2 SIRPA SIRT5 SLC12A5 SLC16A7 SLC17A7 SLC25A12 SLC25A14 SLC25A22 SLC25A23 SLC25A27 SLC25A31 SLC25A4 SLC25A46 SLC25A5 SLC25A51 SLC27A4 SLC29A1 SLC2A3 SLC2A8 SLC30A3 SLC39A10 SLC43A2 SLC45A1 SLC4A10 SLC4A8 SLC6A7 SLC7A8 SLC9A1 SLITRK1 SMAP1 SMAP2 SMCR8 SMIM12 SMIM18 SNAP25 SNAP91 SNCA SNCB SNRK SNX16 SNX30 SNX4 SORCS1 SORCS3 SPARCL1 SPG7 SPRED1 SPRED2 SPTBN2 SPTBN4 SRPK2 STAC2 STAM STAMBPL1 STK11 STK24 STK32C STMN1 STMN2 STMN3 STRADA STRN STRN4 STX17 STX1A STX1B STX7 STXBP1 STXBP5 STXBP5L SUB1 SUCLA2 SUCLG1 SURF4 SURF6 SV2A SV2B SV2C SVOP SYN1 SYNE1 SYNGAP1 SYNGR3 SYNPO SYP SYT1 SYT12 SYT2 SYT3 TACC2 TAGLN3 TAMALIN TAOK1 TBC1D10A TBC1D10B TBC1D19 TBC1D22B TBC1D23 TBC1D24 TBC1D7 TBCC TBCE TBCK TBK1 TBPL1 TBR1 TCEAL3 TCEAL5 TCEAL6 TCP11L1 TDRKH TECPR1 TESC TFAM TFRC THEM6 THEMIS THNSL1 THY1 TIMM10B TIMM13 TIMM22 TIMM44 TIMM50 TIMM9 TIPRL TLN2 TMEM11 TMEM126A TMEM132B TMEM132D TMEM135 TMEM177 TMEM186 TMEM38A TMEM63B TMEM94 TMX3 TMX4 TNR TOLLIP TOM1L2 TOMM20 TOMM40 TOMM5 TOMM70 TPGS2 TPP2 TPPP TRAF2 TRAK2 TRAP1 TRAPPC1 TRAPPC10 TRAPPC6B TRHDE TRIAP1 TRIM3 TRIM32 TRIM36 TRIM46 TRIO TRPV2 TRUB1 TSC1 TSC22D1 TSC22D2 TSFM TSG101 TSPAN7 TTBK1 TTBK2 TTC19 TTC39C TTC9 TTC9B TTPAL TTYH3 TUBA1A TUBA1B TUBA1C TUBA4A TUBA4B TUBA8 TUBAL3 TUBB TUBB1 TUBB2A TUBB2B TUBB3 TUBB4A TUBB6 TUBB8 TUBG2 TUSC2 TWF2 UBASH3B UBE2D2 UBE2E2 UBE2K UBE2M UBE2N UBE2O UBE2V2 UBE2Z UBE3A UBE4B UBFD1 UBL4A UBLCP1 UBR3 UBXN6 UCHL1 ULK1 UNC13A UNC5A UNC5D UQCC6 UQCRB UQCRC1 UQCRC2 UQCRFS1 UQCRH UQCRQ USP11 USP15 USP25 USP32 USP38 USP43 USP7 UVRAG VAMP1 VAPB VDAC1 VDAC2 VGF VPS13A VPS50 VSNL1 VWA5B2 VWC2 WASF1 WBP2 WDR45 WDR7 WIPF2 XK XRCC4 YARS1 YARS2 YOD1 YWHAB YWHAG YWHAH YWHAQ YWHAZ ZC2HC1A ZDHHC5 ZFAND5 ZFYVE1 ZNF365

Column: media-1.xlsx-Down_DAPs-Set-4
Genes (1078): AADAT AAK1 AASDH ABAT ABCA5 ABCB10 ABCC12 ABCC8 ABHD10 ABLIM2 ACHE ACO2 ACTN1 ACTN2 ACTR3B ADAM11 ADAMTSL3 ADAP1 ADCK1 ADCK5 ADCY1 ADCY9 ADD2 ADGRA1 ADGRB1 ADGRB2 ADGRB3 ADGRL1 AFG3L2 AGK AGPAT4 AIFM1 AIMP2 AJAP1 AJM1 AKAP5 AMIGO1 ANK2 ANKRD13C ANKRD13D ANKRD24 ANKS1B ANO3 AP1B1 AP2A1 AP2A2 AP2B1 AP2M1 AP2S1 AP3B2 AP3D1 AP3M2 AP3S1 APOC1 APOO ARFGAP1 ARFIP2 ARHGAP26 ARHGAP32 ARHGAP33 ARHGAP44 ARHGEF9 ARIH2 ARL5B ARPP19 ASAP1 ASIC2 ASNS ASPHD2 ASPNAT ASTN1 ATAD1 ATAD3A ATCAY ATG2B ATL2 ATP23 ATP2A1 ATP2A2 ATP2A3 ATP2B1 ATP2B2 ATP2B3 ATP5F1B ATP5F1D ATP5F1E ATP5IF1 ATP5ME ATP5MF ATP5MG ATP5MJ ATP5PB ATP5PD ATP5PF ATP6AP1 ATP6V0A1 ATP6V0A2 ATP6V0C ATP6V0D1 ATP6V1B2 ATP6V1C1 ATP6V1D ATP6V1E1 ATP6V1F ATP6V1G2 ATP6V1H ATPAF1 AVL9 BAIAP2 BASP1 BAZ2B BCKDK BEGAIN BET1L BLNK BNIP3 BOLA3 BRI3BP BRINP1 BRINP2 BRPF1 BSCL2 BSN C1QBP C1QL2 C1QL3 C6orf136 C9orf72 CA10 CACNA1E CACNA2D1 CACNA2D3 CACNB1 CACNB2 CACNB3 CACNB4 CACNG2 CACNG3 CACNG8 CADM2 CADM3 CADPS CADPS2 CAMK1G CAMK2A CAMK2B CAMK2N1 CAMK2N2 CAMK4 CAMKK2 CAMSAP3 CAP2 CARMIL2 CASKIN1 CBARP CBLN2 CBLN4 CCDC177 CCDC51 CCDC90B CCDC92 CCT7 CD47 CDH10 CDH13 CDH18 CDH8 CDH9 CDK5R1 CDKL5 CELF3 CELF5 CELF6 CEND1 CEP170B CHCHD3 CHCHD4 CHCHD6 CHGB CISD1 CIT CKMT1A CKMT2 CLEC2L CLTA CLTB CLTC CLTCL1 CLVS1 CLVS2 CMC1 CNBP CNIH3 CNKSR2 CNNM1 CNR1 CNTN1 CNTN3 CNTN4 CNTN6 CNTNAP5 CNTRL COA5 COA6 COA7 COMTD1 COQ10B COQ3 COQ7 CORO1A CORO2A CORO6 COX19 COX20 COX4I1 COX5A COX5B COX6B1 COX6C COX7A2 COX7A2L COX7B COX7C COX8A COXFA4 CPEB3 CPLX1 CPLX2 CPNE5 CPNE9 CPT1C CRACDL CRBN CREG2 CS CSMD2 CTBP1 CTBP2 CYC1 CYCS CYP46A1 CYP4X1 CYRIB DAB2IP DAGLA DAP3 DBN1 DDN DDX41 DENND1C DGKB DGKD DGKE DGKH DGKQ DGKZ DHX36 DLAT DLD DLG2 DLG3 DLG4 DLGAP1 DLGAP2 DLGAP3 DLGAP4 DLST DMXL2 DNAJC11 DNAJC19 DNAJC5 DNM1 DNM1L DOC2B DPP10 DPP6 EARS2 EFNA3 EFR3B EHD3 ELFN1 ELFN2 ELMOD1 EMB EML6 ENC1 ENSA ENTPD3 EPB41L4B EPHA4 EPHB6 EPHX4 EPN1 ERC2 ERLEC1 ERO1A EVI5L EXOG FAHD1 FAM162A FAM162B FAM163B FAM171A2 FAM217B FAM234B FAM241B FAM81A FARSA FARSB FASTKD4 FAT3 FBXL16 FBXO41 FDX2 FGF12 FGF14 FHIP1B FKBP1B FLRT2 FNDC10 FRRS1L FRS3 FXYD6 G2E3 GABBR1 GABBR2 GABRA1 GABRA2 GABRA4 GABRA5 GABRB1 GABRB2 GABRB3 GABRD GABRG2 GALNT9 GAP43 GDAP1 GDAP1L1 GFOD1 GFRA2 GFUS GGA1 GGT7 GJB6 GK GK2 GLCCI1 GLRA3 GLRX2 GLRX5 GLS GLS2 GNA15 GNB5 GNG13 GNG3 GOT2 GPAA1 GPR158 GPRIN1 GPRIN3 GRIA1 GRIA2 GRIA3 GRIA4 GRID2 GRIK5 GRIN1 GRIN2A GRIN2B GRIN2D GRIP1 GRIPAP1 GRK2 GRK3 GRK5 GRM2 GRM3 GRM7 GSG1L GSK3B GSKIP GSTA4 GUCY1A2 GUCY1B1 HACL1 HAPLN4 HCCS HCN1 HCN3 HK1 HK2 HK3 HKDC1 HOMER1 HOMER2 HOOK1 HOPX HPCA HPCAL1 HPRT1 HTR2A HYCC2 IARS1 ICA1 ICAM5 IDH3A IDH3G IGLON5 IGSF21 IGSF9B ILDR2 IMMP2L IMMT INPP5A INPP5J IQSEC2 IQSEC3 IRAK1 ISCU ITPKA ITPR1 ITSN1 ITSN2 JPH1 JPH3 KALRN KBTBD2 KCNB1 KCNB2 KCND3 KCNIP4 KCNJ3 KCNJ4 KCNJ6 KCNJ9 KCNMB4 KCNQ2 KCNQ3 KCNQ5 KCTD16 KDM5A KDM5D KGD4 KIAA0513 KIAA1549 KIAA1549L KLHL3 KLHL7 KNDC1 KRT14 L1CAM LAMP5 LDHA LENG1 LETM1 LETMD1 LGALSL LINGO1 LINGO2 LMO7 LMTK2 LMTK3 LONP1 LONRF2 LPCAT1 LPCAT4 LRATD1 LRFN1 LRFN2 LRFN3 LRFN4 LRFN5 LRPPRC LRRC4 LRRC4C LRRC7 LRRC73 LRRC75A LRRK1 LRRTM1 LRRTM2 LRRTM3 LRRTM4 LRTM2 LSM10 LY6H LYRM4 LYSMD1 LYSMD2 LZTS1 LZTS3 MADD MAP1B MAP2 MAP3K10 MAP6 MAP9 MAPRE3 MCTP1 MCTP2 MCU MDGA2 MDH2 ME3 MECR MEST MFN2 MFSD6 MGLL MGST3 MICU3 MIEF1 MIGA1 MIGA2 MIMS1 MKKS MKNK1 MLIP MLLT11 MPC2 MPPED2 MROH1 MRPL37 MRPS34 MRPS5 MSL1 MT-ATP6 MT-CO2 MT-CYB MT-ND1 MT-ND2 MT-ND4 MT-ND5 MT-ND6 MT3 MTBP MTFP1 MTMR6 MTUS1 MTX1 MTX2 MTX3 MYRIP MYT1 N4BP3 NADK NAPB NCALD NCAPD3 NCEH1 NCKIPSD NCS1 NDUFA10 NDUFA11 NDUFA12 NDUFA13 NDUFA2 NDUFA3 NDUFA5 NDUFA6 NDUFA7 NDUFA8 NDUFA9 NDUFAB1 NDUFAF2 NDUFAF3 NDUFAF4 NDUFAF5 NDUFB1 NDUFB10 NDUFB11 NDUFB2 NDUFB3 NDUFB4 NDUFB5 NDUFB6 NDUFB7 NDUFB8 NDUFB9 NDUFC1 NDUFC2 NDUFS1 NDUFS2 NDUFS3 NDUFS4 NDUFS5 NDUFS6 NDUFS7 NDUFS8 NDUFV1 NDUFV2 NDUFV3 NECAB1 NECAB2 NECAP1 NECTIN3 NEURL1 NFKBIB NFS1 NGEF NICOL1 NIPAL2 NIPAL3 NIPSNAP1 NLGN1 NLGN2 NLGN4X NLGN4Y NNT NOVA1 NPTN NPTX1 NPTX2 NPTXR NRN1 NRSN1 NRXN1 NRXN3 NSD1 NSD3 NSF NSG1 NSG2 NSUN4 NT5DC3 NT5M NTM NTNG1 NTNG2 NTRK2 NTRK3 NUAK1 NUDT18 NUDT19 NUMBL NWD2 OCIAD2 OGDHL OGT OLFM1 OLFM2 OLFM3 OPA1 OPA3 OPCML OPTN OSBPL10 OSBPL1A OXCT1 OXR1 OXSR1 PACS1 PACSIN1 PAFAH1B2 PAM PAM16 PANX2 PCDH1 PCDH8 PCDHA6 PCDHA7 PCDHAC2 PCDHGC5 PCLO PCP4 PCP4L1 PCSK1 PCYOX1L PDE2A PDE4A PDE4D PDE6D PDF PDHA1 PDHB PDHX PDK1 PDK2 PDK3 PDZD2 PET117 PEX14 PEX5L PGAP1 PHACTR1 PHF24 PI4KA PIANP PICK1 PIGT PIP4K2B PIP5K1B PIP5K1C PISD PITPNM2 PITPNM3 PLCB1 PLCL2 PLEKHG5 PLPPR2 PLPPR4 PLXNA1 PLXNA2 PLXNA3 PLXNA4 PMM1 PMPCB PNCK PNPLA7 POLA1 POLR3C POLR3E PORCN PPEF1 PPFIA2 PPFIA3 PPIP5K1 PPM1H PPP1R12A PPP1R16B PPP1R37 PPP1R9A PPP1R9B PPP2R1B PPP2R2A PPP2R5E PPP3CA PPP3CB PPP3CC PRAG1 PRKCE PRKCG PRKCH PRKG2 PRMT8 PRR7 PRRT1 PRRT2 PRRT3 PRXL2B PSD PSD3 PTGES2 PTK2B PTPN5 PTPN9 PTPRN PTPRN2 PTPRT PUS1 PYDC1 R3HDM2 RAB11FIP2 RAB15 RAB19 RAB24 RAB37 RAB3A RAB3B RAB3C RAB3D RAB3GAP2 RAC1 RAC3 RAPGEF4 RASAL2 RASAL3 RASGRF1 RBFOX2 RDH14 REEP1 RELCH RELL2 RGS17 RGS4 RGS6 RGS7 RGS7BP RHOF RIMBP2 RIMS1 RIMS2 RIMS4 RIOK3 RMND1 RND1 RNF10 RNF150 ROGDI RPH3A RPL9 RPS5 RTN4 RTN4RL1 RTN4RL2 RUFY3 SAMD10 SAMM50 SARS2 SATB2 SCAI SCAMP1 SCAMP5 SCG2 SCN1A SCN2A SCN3A SCN3B SCN9A SCO1 SCO2 SDHA SDHAF2 SDHAF4 SDHB SDHC SDHD SEC14L5 SEMA4D SEPTIN5 SERAC1 SETD7 SEZ6L SFXN1 SFXN3 SGIP1 SGSM1 SH2D3C SH2D5 SH3GL1 SH3GL2 SH3GLB2 SHANK2 SHANK3 SHC2 SHC3 SHD SHISA6 SHISA7 SIAE SIPA1L1 SIRPA SIRPB1 SLC12A5 SLC12A6 SLC13A5 SLC16A7 SLC17A7 SLC1A1 SLC1A2 SLC24A4 SLC25A11 SLC25A12 SLC25A14 SLC25A16 SLC25A17 SLC25A22 SLC25A23 SLC25A25 SLC25A26 SLC25A27 SLC25A3 SLC25A31 SLC25A36 SLC25A4 SLC25A40 SLC25A44 SLC25A46 SLC25A5 SLC25A51 SLC27A4 SLC2A3 SLC30A3 SLC30A9 SLC35A4 SLC39A10 SLC39A6 SLC43A2 SLC4A10 SLC4A7 SLC4A8 SLC67A1 SLC6A17 SLC6A7 SLC7A8 SLC8A1 SLC8A2 SLC9A1 SLIRP SLITRK4 SLITRK5 SMAP1 SMCR8 SMIM18 SMIM24 SMPD3 SNAP25 SNAP91 SNCA SNCB SNCG SNF8 SNPH SNUPN SNX10 SNX24 SNX32 SORCS1 SORCS3 SPATA2 SPATA2L SPG7 SPINT2 SPRED3 SSBP1 SST STAT4 STAT6 STEAP2 STK32C STK39 STMN3 STRADA STRN STS STUM STX1A STX1B STX2 STXBP1 STXBP2 STXBP5 STXBP5L SUCLA2 SUCLG1 SURF6 SV2A SV2B SV2C SVOP SYN1 SYN2 SYNE1 SYNGAP1 SYNGR1 SYNGR3 SYNJ1 SYNPO SYP SYT1 SYT12 SYT17 SYT2 SYT3 SYT7 TAFA1 TAGLN3 TAOK1 TAOK2 TBC1D22A TBC1D24 TBC1D25 TBC1D30 TENM2 TENM3 TESPA1 TEX10 TFG THRB THY1 TIMCC TIMM10 TIMM10B TIMM13 TIMM17A TIMM17B TIMM22 TIMM29 TIMM50 TIMM8A TMCC2 TMEM108 TMEM11 TMEM121B TMEM126A TMEM129 TMEM132B TMEM132D TMEM143 TMEM160 TMEM163 TMEM177 TMEM178B TMEM186 TMEM65 TMEM70 TMX3 TMX4 TNFRSF21 TOM1L2 TOMM22 TOMM40L TOMM5 TOMM70 TPGS2 TPPP TRAF1 TRHDE TRIM32 TRIM36 TRIM39 TRIO TRMT5 TSPAN13 TSPAN7 TTC19 TTC39C TTC7B TTC9B TTPAL TTYH1 TTYH3 TUBA3C TUBA4A TUBA4B TUBA8 TUBB3 TUBB4A TUBG1 TUBG2 TUSC3 UBE2D2 UGCG ULK1 UNC13A UNC13C UNC5A UNC5D UQCC2 UQCR10 UQCRB UQCRC1 UQCRC2 UQCRFS1 UQCRH UQCRQ USP31 VAMP1 VCPKMT VDAC1 VDAC2 VDAC3 VGF VPS50 VWA5B2 VWA7 VWC2 VWC2L WASF1 WASF3 WASL WBP2 WDR41 WDR47 WDR7 WIPF3 XPA YARS2 YJEFN3 ZCCHC3 ZDBF2 ZDHHC5 ZDHHC8 ZFAND1 ZKSCAN1 ZNF365

Column: media-1.xlsx-Down_DAPs-Set-5
Genes (970): AADAT AAK1 AARS2 ABHD12 ABHD16A ABLIM2 ABR ACACA ACAD9 ACO2 ACOT7 ACSL3 ACSL4 ACSL6 ACTN1 ACTN2 ACTN4 ACTR3B ADAM11 ADCY1 ADGRB1 AFAP1 AFG1L AFG3L2 AGAP2 AGK AIFM1 AJM1 AKAP5 AKT3 ALDH5A1 ALPL ANAPC1 ANK2 ANK3 ANKMY2 ANKRD24 ANKRD28 ANKS1B AP1B1 AP2A1 AP2A2 AP2B1 AP2M1 AP2S1 AP3B2 AP3D1 AP3M2 APBA2 APOL2 APOO ARC ARF5 ARFGAP1 ARFGEF2 ARHGAP26 ARHGAP39 ARHGAP44 ARHGEF2 ARHGEF7 ASAP1 ASAP2 ASNS ASTN1 ASTN2 ATAD1 ATAD3A ATCAY ATL1 ATL2 ATP1A1 ATP1A2 ATP1A3 ATP1B1 ATP1B2 ATP2A1 ATP2A2 ATP2B1 ATP2B2 ATP2B3 ATP2C1 ATP5F1A ATP5MF ATP5MJ ATP5PB ATP5PO ATP6AP2 ATP6V0A1 ATP6V0D1 ATP6V1A ATP6V1B2 ATP6V1C1 ATP6V1D ATP6V1E1 ATP6V1F ATP6V1H ATPAF1 AUH AVL9 BAG5 BAG6 BAIAP2 BAIAP3 BCAP29 BCAS3 BCAT1 BCL2L2 BDH1 BEGAIN BNIP3 BPHL BPNT2 BRAF BRINP1 BRK1 BRSK1 BRSK2 BSCL2 BSN C11orf68 C12orf57 C1QBP C2CD2L C2CD4C C6orf136 CA4 CABP1 CACNA1A CACNA1I CACNA2D1 CACNG2 CACNG3 CADM1 CADM2 CADM3 CADPS CADPS2 CALCOCO1 CAMK1 CAMK1D CAMK2A CAMK4 CAMKK1 CAMKK2 CAMSAP1 CAMSAP3 CAP2 CARM1 CASKIN1 CBLN4 CCDC136 CCDC177 CCDC92 CCNY CCT5 CD200 CD47 CDC42 CDC42BPA CDC42BPB CDH10 CDH8 CDH9 CDK14 CELF2 CEND1 CEP170B CHCHD3 CHCHD6 CHID1 CHMP7 CHP1 CISD1 CIT CKMT1A CLPTM1 CLTB CLTC CNKSR3 CNNM2 CNNM4 CNTN1 CNTNAP2 COA3 COA7 COPS3 COPS4 COQ10B CORO1A CORO2B COX18 COX4I1 COX5A COX6B1 COX6C COX7A2 COX7A2L COX7C COXFA4 CPLX1 CPLX2 CPNE4 CPNE5 CRACDL CRELD1 CRIP2 CRMP1 CS CSDE1 CSNK1G3 CSNK2A1 CTBP1 CTNND1 CUL2 CUL3 CYC1 CYCS CYP4X1 CYP51A1 CYRIA CYRIB CYTH3 DAGLA DBN1 DBT DCLK1 DDHD1 DENND1A DGKB DGKH DGKI DGKZ DHRS7B DHX36 DIRAS1 DIRAS2 DLAT DLD DLG3 DLG4 DLGAP1 DLGAP2 DLGAP3 DLGAP4 DMTN DMXL2 DNAJB11 DNAJB4 DNAJC11 DNAJC19 DNAJC5 DNAJC6 DNM1 DNM1L DNM3 DOC2A DOC2B DOCK3 DPM1 DPM3 DPP6 DPYSL4 DSTN DUSP3 DYNC1LI1 DYNLL2 EARS2 EEA1 EEF1G EFNA3 EFR3B EHBP1 EHD3 ELAPOR1 ELAVL2 ELMOD1 ELOVL4 EML6 ENSA EPB41L1 EPB41L3 EPHA3 EPHA4 EPHB6 EPHX4 EPN1 EPRS1 ERLEC1 ESYT2 EVI5L EXOC2 FAHD1 FAM131B FAM162A FAM171A2 FAM185A FARSA FARSB FBXL16 FBXL18 FBXO41 FECH FGF12 FIBP FIS1 FKBP8 FOXRED1 FRRS1L FSD1 FUNDC2 FXR2 FXYD7 GABBR1 GABBR2 GABRA1 GABRB1 GABRB2 GABRB3 GABRG2 GAP43 GAS7 GBA2 GDAP1 GDAP1L1 GDPD1 GFM1 GFOD1 GFRA2 GGA3 GGT7 GJB6 GK GLDC GLS GLS2 GLUL GMPS GNAI1 GNAO1 GNAZ GNB5 GNG3 GNL1 GOPC GPD2 GPHN GPR158 GRIA1 GRIA2 GRIA3 GRIA4 GRIN1 GRIN2A GRIPAP1 GRK5 GRM2 GRM3 GSK3A GSK3B GUF1 HCN1 HECW2 HGS HK1 HMGCS1 HMOX2 HOMER1 HOOK1 HOOK3 HPCA HPCAL1 HPRT1 HRAS HSPA12A HSPA13 HSPA4L HTT HYOU1 IARS1 IARS2 ICA1 IDH2 IDH3A IDH3B IDH3G IGBP1 IGLON5 IGSF21 IGSF8 IGSF9B IL1RAPL1 IMMT IQSEC1 IQSEC2 IQSEC3 IRGQ IRS1 ISCU ITPKA ITPR1 ITSN2 KALRN KATNAL1 KATNB1 KCNH1 KCNH5 KCNIP4 KCNJ4 KCNJ9 KCNMA1 KCTD6 KGD4 KIAA0513 KIAA1549 KIAA1549L KIF21A KIF3A KIF5C KLC2 KNDC1 KRAS L2HGDH LANCL2 LARP1 LARS1 LARS2 LDHA LETM1 LETMD1 LINGO1 LMTK3 LONP1 LPCAT4 LRFN2 LRFN5 LRPPRC LRRC4B LRRC57 LRRC59 LRRC7 LRRC73 LRRC75A LRRC8B LRRFIP1 LRRFIP2 LRRTM3 LRRTM4 LSM12 LYRM4 LZTS1 MADD MAGI2 MAGI3 MAP1B MAP1LC3A MAP3K10 MAP3K13 MAP4K3 MAP7D1 MAPK10 MAPK8 MAPK8IP2 MAPK8IP3 MAPK9 MAPRE3 MARK1 MARK3 MARS2 MAST3 MCAT MCTP1 MCU MDH2 ME3 MECR MFF MFN2 MGLL MGRN1 MGST3 MICOS10 MICU1 MIEF1 MIMS1 MIMS2 MLIP MLYCD MPRIP MPV17 MRPL15 MRPL2 MRPL28 MRPL39 MRPL48 MRPS15 MRPS16 MT-ATP6 MT-CO2 MT-ND1 MT-ND2 MT-ND4 MT-ND5 MTCL3 MTFR1L MTHFD1L MTMR9 MTX1 MTX2 MTX3 MYO5A NAA25 NAPA NAPB NAPG NBEA NCALD NCAN NCEH1 NCK2 NCKAP1 NCKIPSD NCS1 NDEL1 NDUFA1 NDUFA10 NDUFA11 NDUFA12 NDUFA13 NDUFA2 NDUFA3 NDUFA5 NDUFA6 NDUFA7 NDUFA8 NDUFA9 NDUFAB1 NDUFAF4 NDUFAF5 NDUFAF7 NDUFB1 NDUFB10 NDUFB11 NDUFB3 NDUFB4 NDUFB5 NDUFB6 NDUFB7 NDUFB8 NDUFB9 NDUFC1 NDUFC2 NDUFS1 NDUFS2 NDUFS3 NDUFS4 NDUFS5 NDUFS6 NDUFS7 NDUFS8 NDUFV1 NDUFV2 NDUFV3 NECAB1 NEDD4L NEGR1 NF1 NFS1 NGEF NIPSNAP1 NLGN2 NNT NOMO1 NPTN NPTX2 NRBP1 NRN1 NRXN3 NSF NT5C3A NT5DC3 NUAK1 NUDT14 NUMB NUMBL NWD2 OAT OGDH OGDHL OLFM1 OLFM2 OLFM3 OPA1 OPCML OPTN OSBPL3 OSBPL6 OSBPL8 OTUB1 OTUD7A OXCT1 PACS1 PACSIN1 PAK1 PALM PALM2AKAP2 PANK4 PARS2 PCDH1 PCDH8 PCSK1 PCYOX1L PDCD6IP PDE12 PDE4A PDHA1 PDHB PDHX PDK3 PDP1 PDZD2 PEX5L PFKP PGAM5 PHACTR1 PHB1 PHB2 PHYHIPL PI4KA PICK1 PIK3C3 PIK3R4 PIN1 PIP4K2B PIP4K2C PIP5K1C PITPNA PITPNM3 PITRM1 PLCB1 PLCL2 PLEKHA1 PLXNA1 PLXNA2 PLXNA3 PLXNA4 PMM1 PMPCA PMPCB PNPLA8 PPEF1 PPFIA2 PPFIA3 PPFIA4 PPID PPIP5K1 PPIP5K2 PPM1E PPM1H PPOX PPP1R16B PPP1R7 PPP1R9A PPP1R9B PPP2CB PPP2R2C PPP2R5C PPP2R5E PPP3R1 PPP5C PPP6R2 PREP PRKAB1 PRKACA PRKCD PRKCE PRKRA PRMT8 PRRT2 PRRT3 PRUNE2 PRXL2A PSD3 PTGFRN PTGR3 PTK2B PTP4A3 PTPN11 PTPN5 PTPRD PTPRF PTPRS PTRH2 PURA PURG R3HDM2 RAB15 RAB18 RAB1A RAB24 RAB2A RAB35 RAB3A RAB3GAP1 RAB3GAP2 RABEP1 RAC1 RAC2 RALA RAP1GAP RAP2A RAPGEF2 RAPGEF4 RASA2 RASAL2 RASAL3 RASGRF1 RBSN RELCH RETREG2 RETREG3 RFTN1 RGS7 RGS7BP RHEB RIMBP2 RIMS1 RMND1 RNMT ROCK2 RPH3A RPL10 RPL10A RPL13 RPL18A RPL21 RPL24 RPL3 RPL30 RPL32 RPL34 RPL36A RPL8 RPL9 RPS15 RPS17 RPS3A RPS4X RPS8 RPS9 RTN3 RTN4 RUSF1 RYR2 SAMD14 SAMD9L SAMM50 SARS2 SBF1 SCAI SCAMP1 SCAMP5 SCCPDH SCN1B SCN2A SCN2B SCN3A SCN3B SCN8A SDHA SDHAF2 SDHB SEC11C SEC24A SEC61A2 SEPTIN5 SEPTIN6 SEPTIN7 SFXN1 SFXN3 SGIP1 SGTB SH3BGRL2 SH3GLB2 SH3PXD2A SHANK2 SHC3 SHISA7 SIPA1L1 SIRT5 SLC12A5 SLC12A6 SLC16A7 SLC17A7 SLC1A1 SLC1A2 SLC24A2 SLC25A10 SLC25A11 SLC25A12 SLC25A14 SLC25A19 SLC25A22 SLC25A23 SLC25A27 SLC25A3 SLC25A4 SLC25A46 SLC25A5 SLC27A4 SLC2A3 SLC30A3 SLC39A10 SLC43A2 SLC4A10 SLC4A8 SLC6A7 SLC7A5 SLC8A1 SLC8A2 SLC8A3 SLIRP SLITRK4 SLITRK5 SLK SMAP1 SMAP2 SMCR8 SMPD3 SNAP25 SNAP91 SNPH SNX30 SNX32 SNX4 SPCS2 SPG7 SPTBN2 SPTBN4 SRGAP3 SRPK2 SSX2IP STAM STAT6 STEAP2 STK11 STMN2 STRADA STRAP STX1A STX1B STXBP1 STXBP5L SUCLA2 SUCLG1 SV2A SV2B SVOP SYNE1 SYNGAP1 SYNGR1 SYNGR3 SYNJ1 SYNPO SYP SYT1 SYT12 SYT3 SYT7 TACC2 TAGLN3 TAMALIN TAMM41 TANC2 TAOK1 TAOK2 TAX1BP1 TBC1D10B TBC1D8B TBK1 TCP11L1 TESC TFE3 TFRC THY1 TIMM13 TIMM21 TIMM44 TIMM50 TLN2 TMEM126A TMEM132B TMEM143 TMEM163 TMEM222 TMEM65 TMEM70 TMLHE TMX3 TMX4 TOLLIP TOMM20 TOMM22 TOMM40 TOMM5 TPBG TPP2 TPT1 TRAF2 TRAPPC11 TRAPPC4 TRAPPC6B TRIM3 TRIM36 TRIM9 TRIO TSC1 TSFM TTC19 TTC7B TTC9B TTL TTPAL TTYH3 TUBAL3 TUBB TUBB1 TUBB3 TUBB6 TUFM TWF2 UBE2E2 UBE2V2 UBE3A UBR3 UBXN6 UGGT1 UNC13A UNC5A UNC5D UQCR11 UQCRB UQCRC1 UQCRC2 UQCRFS1 UQCRH UQCRQ USP32 USP4 USP7 VAPA VAPB VDAC1 VDAC2 VDAC3 VGF VLDLR VPS13A VPS8 VSNL1 VTA1 VWC2 VWC2L WASF1 WBP2 WDR17 WDR47 WDR7 WNK2 YAF2 YARS2
